Gene lists read by software from the paper's tables and supplementary files (Rummagene). Names were converted to human gene symbols, whatever the organism studied; row order is not kept.

Genes (40): SALL3, DAPK1, CLIC4, RHOXF1, S100A8, RARB, PENK, SEZ6L, PTGS2, MSH4, FMR1, CD24, SFRP2, CDX1, CALCA, SRGN, WT1, TJP2, NKX2-1, TWIST1, MYOD1, TFPI2, S100A2, IL1B, GDNF, SNRPN, DCC, SPARC, HLA-G, TMEFF2, CHFR, ESR1, THBD, CXADR, BOLL, PITX2, ZNF256, SERPINB2, ZNF502, GATA4
Column: bjc2015303x4.xlsx-Sheet1-S5_Overview_of_5_UTRs_with_differential_methylation_between_tumor_and_adjacent_tissue_samples
Caption: Click here for additional data file

Genes (50): ZNF502, CCND1, B4GALNT3, DDB1, TFPI2, SLC25A31, LDLR, F3, HLA-G, S100A2, PITX2, SFRP2, CRABP1, SERPINB2, MYOD1, CDX1, DCC, GNAS, TJP2, SLC6A20, GDNF, MLLT11, VDR, RARB, SRGN, C5AR1, GAD1, SPARC, TMEFF2, BOLL, MARK1, LOX, TP73, PRDM2, UNC13B, DUSP10, KL, ACTB, HIC1, WT1, PENK, EBF3, LZTS1, LMNA, PSEN2, ZDHHC11, GNA15, SALL3, ESR1, RUNX3
Column: bjc2015303x1.xlsx-Sheet1-Unnamed_1
Caption: Click here for additional data file

Paper: PMC4651135
